Gene lists read by software from the paper's tables and supplementary files (Rummagene). Names were converted to human gene symbols, whatever the organism studied; row order is not kept.

Genes (454): A1BG A2M ABI3BP ACAN ACLY ACTA1 ACTA2 ACTB ACTN1 ACTN4 ACTR3 ADAMTS13 ADH5 AEBP1 AFM AFP AGT AHCY AHNAK AHSG AK1 ALB ALDH2 ALDH9A1 ALDOA ALDOB ALDOC AMBP AMY1A ANGPTL2 ANGPTL4 ANKRD42 ANXA1 ANXA2 ANXA5 ANXA6 APMAP APOB APOE APOH APOM ARHGDIA ARL8B ARPC1B ARPC2 ARPC4 ASAH1 ASS1 ATP2A2 ATP2A3 ATP5F1A ATP5F1B AXL B2M B4GALT1 BGN BHMT BICRA BPGM C1QTNF5 C1R C1S C2 C3 C4A C5 C7 C9 CALD1 CALR CALU CANX CAP1 CAPN1 CAPZA1 CAPZA2 CCDC80 CCN2 CCN3 CCT8 CD109 CD63 CFB CFD CFH CFI CFL1 CHI3L1 CHN2 CKB CLEC3B CLIC1 CLIC4 CLSTN1 CLTC CLU COL12A1 COL14A1 COL15A1 COL18A1 COL1A1 COL1A2 COL3A1 COL4A1 COL4A2 COL5A1 COL5A2 COL6A1 COL6A2 COL6A3 COMP COPA CORO1C COTL1 CP CPA4 CPB2 CPE CPQ CRLF1 CST3 CSTB CTHRC1 CTNNB1 CTSA CTSB CTSC CTSD CTSF CTSK CTSL CTSZ CYB5R3 DCD DCN DMBT1 DNAH8 DNAJC3 DPP4 DPYSL2 ECM1 EEF1A1 EEF1G EEF2 EFEMP1 EFEMP2 EFTUD2 EIF4A1 EIF5A EMILIN1 EMILIN2 ENO1 ERO1B F10 F2 F5 FABP3 FAP FBLN1 FBLN2 FBLN5 FBN1 FGA FGB FGG FLNA FLNB FLNC FMOD FN1 FSCN1 FSTL1 FUCA1 G6PD GANAB GAPDH GAS6 GC GDI2 GGH GNAI2 GNB2 GNS GPC1 GPI GPNMB GRN GSN GSTA2 GSTA5 GSTO1 GSTP1 H2AC4 H2BC11 H3C1 H4C1 HABP2 HBA1 HBD HBE1 HEXA HEXB HGF HGFAC HNRNPA1 HNRNPA2B1 HNRNPA3 HNRNPK HPD HPX HSP90AA1 HSP90AB1 HSP90B1 HSPA5 HSPA8 HSPB1 HSPD1 HSPG2 HTRA1 IDH1 IDH2 IGF2R IGFBP3 IGFBP5 IGFBP7 IGLL5 IL1RAP IL6 INHBA IQGAP1 ISLR ITGB1 ITIH1 ITIH2 ITIH3 ITIH4 KCTD12 KCTD3 KLHL3 KNG1 KPNB1 KPRP KRT1 KRT10 KRT13 KRT14 KRT19 KRT2 KRT4 KRT5 KRT6A KRT8 KRT9 LAMA4 LAMB1 LAMB2 LAMC1 LAMP1 LDHA LDHB LGALS3BP LGMN LMNA LOXL2 LOXL4 LRP1 LTBP2 LTF LUM MAMDC2 MAN1A1 MAN2B1 MDH1 MFAP4 MFGE8 MMP2 MMP3 MRC2 MSN MST1 MUC16 MYH9 MYL12B NAGLU NCAM1 NID1 NID2 NME1 NPEPPS NPM1 NUCB1 OGN OLFML3 OTUB1 P4HB PABPC1 PAM PAMR1 PCOLCE PDGFRL PDIA3 PDIA6 PEBP1 PEPD PFN1 PGAM1 PGD PGK1 PGLYRP2 PGM1 PGRMC1 PHB1 PKM PLBD2 PLEC PLG PLOD1 PLOD2 PLS3 PLTP PNO1 PODN POSTN PPARD PPIB PRDX1 PRDX2 PRDX4 PRDX5 PRDX6 PRG4 PROCR PROS1 PRSS2 PSAP PSMA1 PSMA3 PSMA4 PSMA7 PSMB2 PSMB3 PSMB4 PTGDS PTGES2 PTX3 PXDN PZP QSOX1 RAB11A RAB1A RAB1B RAB7A RAC2 RACK1 RAN RAP1B RARRES2 RBP4 RNASE4 RO60 RPL10A RPL11 RPL17 RPL6 RPL7 RPN1 RPS20 RPS3 RPSA RTN3 RTN4 S100A6 SACK1G SCPEP1 SDF4 SEC61A1 SEMA7A SERPINA10 SERPINA3 SERPINA7 SERPINC1 SERPIND1 SERPINE1 SERPINE2 SERPINF1 SERPINF2 SERPING1 SERPINH1 SLC25A24 SLC25A6 SND1 SOD2 SOD3 SPARC SPARCL1 SPOCK1 SPON1 SPTAN1 SRPX SVEP1 SYNCRIP TAGLN TAGLN2 TALDO1 TF TG TGFBI THBS1 THBS2 THBS4 TIMP1 TIMP2 TK2 TKT TLN1 TNC TNFAIP6 TNXB TPI1 TPM1 TPM3 TPM4 TPP1 TTN TUBA1A TUBA4A TUBB1 TUBB4B TWF1 TXN TXNDC5 TXNL1 TXNRD1 UBB UCHL1 UGP2 VASN VCAN VCL VCP VDAC1 VDAC2 VIM VNN1 VNN2 VTN VWF WARS1 WDR1 YWHAB YWHAE YWHAG YWHAQ YWHAZ
Column: 12015_2024_10748_MOESM1_ESM.xlsx-S6-Unnamed_2

Genes (455): A1BG ABI3BP ACLY ACTA1 ACTB ACTR3 AFM AFP AHCY AHNAK AHSG AIFM1 AK1 AK2 AKR1B1 AKR1B10 ALAD ALB ALCAM ALDH2 ALDH9A1 ALDOC AMY1A ANKRD42 ANXA11 ANXA3 ANXA5 ANXA6 ANXA7 AP1G1 AP2M1 APMAP APOA1 APOB APOE APOM ARFIP1 ARHGDIA ARL8B ARPC1B ARPC4 ASS1 ATP2A2 ATP5F1A ATP5F1B B4GALT1 BICRA BPNT1 BZW1 C1QTNF5 C1S C3 C4A C5 C7 C9 CALD1 CALR CALU CANX CAPN2 CAPNS1 CAPZA1 CAPZA2 CAPZB CCDC80 CCL2 CCN2 CCN3 CCT2 CCT3 CCT5 CCT8 CDC37 CDC42 CDH5 CFB CFI CFL1 CKAP4 CKB CLEC3B CLIC1 CLIC4 CLTC CNN3 CNPY2 COL12A1 COL15A1 COL18A1 COL1A2 COL3A1 COL4A1 COL4A2 COL5A1 COL5A2 COL5A3 COL6A1 COL6A2 COL6A3 COMP COPA COPB2 COPG1 CORO1C CP CPE CPQ CRLF1 CTNNA1 CTNNB1 CTSD CTSZ CXCL1 CXCL5 DAD1 DARS1 DCD DCN DDB1 DDOST DDX1 DHX15 DLAT DLD DNAH8 DNM2 DPYS DPYSL2 EEF1G EFEMP2 EHD3 EIF3I EIF4A1 EIF5A EMILIN1 ENO1 ERP44 ESYT1 EXT1 F10 F2 F5 FABP3 FAP FASN FBLN1 FBLN2 FBLN5 FBN1 FGA FGB FH FLNB FLNC FMOD FSCN1 FSTL1 G6PD GANAB GAPDH GATM GBE1 GC GCLC GCNT2 GDI2 GFPT1 GLIPR2 GLO1 GNAI2 GNAS GNB2 GNPDA1 GNS GOT2 GPC1 GPI GREM1 GSTA2 GSTA5 GSTM3 H2BC12 H3C1 H4C1 HABP2 HARS1 HBD HBE1 HDGF HGF HGFAC HK1 HMGB1 HNRNPA1 HNRNPA2B1 HNRNPK HPX HSP90AA1 HSP90AB1 HSP90B1 HSPA5 HSPA8 HSPB1 HSPD1 HSPE1 HSPG2 HTRA1 ICAM1 IDH1 IDH2 IDH3A IDH3G IGF2R IGFALS IGFBP3 IGFBP7 IGLL5 INHBA ITGB1 ITIH1 ITIH3 KLC1 KNG1 KPNB1 KRT1 KRT10 KRT13 KRT14 KRT2 KRT5 KRT6A KRT9 LAMA4 LAMB1 LAMB2 LAMC1 LAP3 LCN2 LCP1 LDHA LDHB LMAN2 LMNA LOX LOXL2 LOXL3 LRP1 LTA4H LTF LUM MACROH2A1 MAN1A1 MAPK1 MAT2A MDH1 MLEC MMP2 MMP3 MRC2 MSN MTAP MYDGF MYH10 MYH9 MYL12B MYL6 MYO1D NAPA NCAM1 NCSTN NID2 NME1 NONO NPEPPS NPM1 NPTN NUCB1 NUCLEOLIN NXN OAT OLA1 OLFML3 OTUB1 P2RX4 PAM PAMR1 PCBP1 PCOLCE PDHB PDIA3 PDIA4 PDIA6 PEPD PFKP PFN1 PGAM1 PGD PGM1 PGRMC2 PHB1 PHB2 PLBD2 PLEC PLG PLOD1 PLOD2 PLS3 PPA1 PPARD PPP1CC PRDX2 PRDX4 PRDX6 PRMT1 PROS1 PRSS2 PSAP PSMA1 PSMA2 PSMA3 PSMA4 PSMA7 PSMB1 PSMB2 PSMB3 PSMB4 PSMB5 PSMB6 PSMC5 PSMD1 PTBP1 PTGES2 PTGFRN PTX3 PURA PXDN PZP QSOX1 RAB14 RAB1A RAB1B RAB2A RAB7A RAB8B RAC2 RACK1 RAN RAP1B RBP1 RBP4 RCN3 RHOC RPL10A RPL11 RPL15 RPL17 RPL26 RPL5 RPL7 RPL8 RPS11 RPS14 RPS20 RPS3 RPS6 RPS8 RPSA RTN3 SACK1G SCPEP1 SDF4 SEC23A SEC31A SEC61A1 SEPTIN11 SEPTIN2 SERPINA10 SERPINA7 SERPIND1 SERPINE1 SERPINE2 SERPINF1 SERPINF2 SERPING1 SERPINH1 SETSIP SFPQ SH3BGRL3 SIL1 SKP1 SLC25A1 SLC25A3 SLC25A6 SLC3A2 SND1 SOD2 SOD3 SPTAN1 SRSF1 ST13 STC1 SVEP1 SYNCRIP TAGLN TAGLN2 TALDO1 TF TFG TG TGFBI THBS2 TIMP2 TKT TLL1 TLN1 TM9SF2 TMED9 TMEM106B TNFAIP6 TPI1 TPM1 TPM3 TRAP1 TUBA4A TUBB4B TWF1 TXN TXNDC5 TXNL1 TXNRD1 U2AF2 UBA1 UBA2 UBB UBE2D3 UBLCP1 UCHL1 UGDH UGGT1 UGP2 VAMP1 VCP VDAC1 VDAC2 VIM VPS35 VTN VWA5A WARS1 WDR1 YWHAB YWHAE YWHAQ YWHAZ
Column: 12015_2024_10748_MOESM1_ESM.xlsx-S7-Unnamed_2

Genes (472): A1BG A2M ABI3BP ACAN ACLY ACTA1 ACTA2 ACTB ACTN1 ACTN4 ACTR2 ACTR3 ADAMTS13 ADH5 AEBP1 AFM AFP AGRN AGT AHCY AHNAK AHSG AKR1B1 ALB ALCAM ALDH1A1 ALDOA AMBP AMY1A ANGPTL2 ANKRD42 ANPEP ANXA1 ANXA2 ANXA4 ANXA5 ANXA6 AP2B1 AP2M1 APMAP APOB APOE APOH APOM ARF3 ARFIP1 ARHGDIA ARPC1B ARPC2 ARPC4 ARSB ASAH1 ASS1 ATP5F1A ATP5F1B ATRN B2M B4GALT1 BGN BICRA BMP1 C1QTNF5 C1R C1S C2 C3 C4A C5 C7 C9 CALD1 CALR CALU CAP1 CAPN2 CAPZA1 CAPZA2 CAPZB CBR1 CCDC80 CCN2 CCN3 CCT2 CCT5 CCT6A CCT8 CD109 CD44 CD63 CFB CFD CFH CFI CFL1 CHI3L1 CHIA CHN2 CLEC3B CLIC4 CLSTN1 CLTC CLU CNDP2 COL12A1 COL14A1 COL15A1 COL18A1 COL1A1 COL1A2 COL3A1 COL4A1 COL4A2 COL5A1 COL5A2 COL6A1 COL6A2 COL6A3 COL9A1 COMP COPA COPG1 CORO1C CP CPA1 CPA4 CPB1 CPD CPE CPQ CRLF1 CSF1 CST3 CTHRC1 CTSA CTSB CTSC CTSD CTSF CTSK CTSZ CYB5R3 DARS1 DCD DCN DLD DNAH8 DNAJC3 DPP3 DPP4 DPYSL2 DSP DSTN DYNC1H1 ECM1 EEF1A1 EEF1G EEF2 EFEMP1 EFEMP2 EFTUD2 EIF4A1 EIF5A EMILIN1 EMILIN2 ENO1 ENO2 EPHX1 ERO1A EXT1 F10 F2 F5 FAP FBLN1 FBLN2 FBLN5 FBN1 FERMT3 FGA FGB FLNA FLNB FLNC FMOD FN1 FSCN1 FSTL1 FTH1 FUCA1 GANAB GAPDH GAS6 GC GDI2 GFPT1 GLUD1 GLUL GNAI2 GNB2 GNS GOT1 GPC1 GPI GPNMB GRN GSN GSS GSTO1 GSTP1 H2AC4 H2BC11 H3C1 H4C1 HABP2 HADH HBA1 HBD HEXA HEXB HGF HNRNPA1 HNRNPA2B1 HPD HPX HSP90AA1 HSP90AB1 HSP90B1 HSPA1A HSPA4 HSPA5 HSPA8 HSPB1 HSPD1 HSPG2 HTRA1 IDH1 IGF2R IGFBP3 IGFBP5 IGFBP7 IGLL5 IL6 INHBA IQGAP1 ISLR ITGB1 ITIH1 ITIH2 ITIH3 ITIH4 KCTD3 KLHL3 KNG1 KPNB1 KPRP KRT1 KRT10 KRT13 KRT14 KRT18 KRT2 KRT3 KRT5 KRT6A KRT9 LAMA4 LAMB1 LAMB2 LAMC1 LAMP1 LDHA LDHB LGALS1 LGALS3BP LGMN LMNA LOX LOXL2 LOXL4 LRP1 LTA4H LTBP1 LTBP2 LTF LUM MAMDC2 MAN1A1 MAN2A1 MAN2B1 MDH1 MDH2 MFAP4 MFGE8 MMP2 MMP3 MMP9 MRC2 MSN MUC16 MYH9 NAGLU NCAM1 NID1 NID2 NME1 NNMT NPEPPS NPM1 NRP1 NUCB1 NUCLEOLIN OLFML3 P4HB PAM PAMR1 PAPPA PARK7 PCOLCE PDGFRL PDIA3 PDIA6 PEBP1 PFN1 PGAM1 PGD PGK1 PHB1 PHB2 PKM PLBD2 PLEC PLG PLOD1 PLOD2 PLS3 PLTP PLXDC2 PNO1 PNP PODN POSTN PPARD PPIA PPIB PPIC PRDX1 PRDX2 PRDX4 PRDX6 PRG4 PROCR PROS1 PRSS2 PSAP PSMA1 PSMA3 PSMA7 PSMB1 PSMB3 PSMB6 PSMC5 PTGDS PTGES2 PTK7 PTX3 PXDN PYGB PYGL PZP QSOX1 RAB7A RACK1 RAN RBP4 RNASE4 RNH1 RPL15 RPL17 RPL22 RPL5 RPL6 RPL7 RPLP0 RPS16 RPS20 RPS3A RPS4X RPSA RTN3 RTN4 S100A6 SACK1G SCPEP1 SDF4 SEMA7A SEPTIN11 SERPINA10 SERPINA3 SERPINA7 SERPINB2 SERPINB6 SERPINC1 SERPIND1 SERPINE1 SERPINE2 SERPINF1 SERPINF2 SERPING1 SERPINH1 SFRP2 SLC3A2 SND1 SOD2 SOD3 SPARC SPOCK1 SPON2 SPTAN1 SPTBN1 SRPX SVEP1 TAGLN TALDO1 TF TFG TG TGFBI THBS1 THBS2 THBS4 TIMP1 TIMP2 TK2 TKT TLN1 TNC TNFAIP6 TNXB TPI1 TPM1 TPM3 TPM4 TPP1 TTN TUBA1A TUBB TUBB2B TUBB3 TUBB4B TXNDC5 TXNRD1 UBA1 UBB UCHL1 UGDH UGP2 VASN VCAN VCL VCP VDAC1 VIM VNN1 VNN2 VTN WARS1 WDR1 YWHAB YWHAE YWHAG YWHAQ YWHAZ
Column: 12015_2024_10748_MOESM1_ESM.xlsx-S8-Unnamed_2

Genes (533): A1BG A2M AARS1 ABI3BP ACAN ACLY ACTA1 ACTA2 ACTB ACTN1 ACTN4 ACTR3 ADH5 AEBP1 AFM AFP AGRN AGT AHCY AHNAK AHSG AK3 AKR1A1 AKR1B1 AKR1B15 AKR1C1 AKR1C3 ALB ALCAM ALDH1A1 ALDH2 ALDOA ALDOC AMBP AMY1A ANGPTL2 ANGPTL4 ANKRD42 ANPEP ANXA1 ANXA2 ANXA4 ANXA5 ANXA6 ANXA7 AP2B1 APMAP APOA4 APOB APOE APOH APOM APP ARF3 ARF4 ARFIP1 ARHGAP1 ARHGDIA ARPC1B ARPC2 ARPC4 ARSB ASAH1 ASL ATP5F1A ATP5F1B ATP6V1A ATRN AZGP1 B2M B4GALT1 BCAP31 BGN BICRA BMP1 BPGM C1QTNF5 C1R C1S C3 C4A C5 C7 C9 CALD1 CALR CALU CANX CAP1 CAPN1 CAPN2 CAPZA1 CAPZA2 CBR1 CCDC80 CCN2 CCN3 CCT3 CCT6A CCT8 CD109 CD44 CD59 CD63 CDH5 CFB CFD CFH CFI CFL1 CHI3L1 CHN2 CKB CLEC3B CLIC1 CLIC4 CLSTN1 CLTC CLU CNTN1 COL11A1 COL12A1 COL14A1 COL15A1 COL18A1 COL1A1 COL1A2 COL3A1 COL4A1 COL4A2 COL5A1 COL5A2 COL6A1 COL6A2 COL6A3 COMP COPA COPB1 COPG1 CORO1C COTL1 CP CPA4 CPE CPQ CRLF1 CSF1 CST3 CSTB CTHRC1 CTNNA1 CTNNB1 CTSA CTSB CTSC CTSD CTSF CTSK CTSL CTSZ CYB5R3 DARS1 DCD DCN DDX39B DNAH8 DNAJC3 DPP4 DPYSL2 DSP DYNC1H1 ECM1 EEF1A1 EEF1G EEF2 EFEMP1 EFEMP2 EFTUD2 EIF2S3 EIF4A1 EIF5A EMILIN1 EMILIN2 ENO1 ENPP2 EPRS1 EZR F10 F2 F5 FABP3 FAP FASN FBLN1 FBLN2 FBLN5 FBN1 FBN2 FGA FGB FLG2 FLNA FLNB FLNC FMOD FN1 FSCN1 FST FSTL1 FTH1 FUCA1 G6PD GANAB GAPDH GAS6 GASK1B GBE1 GC GDI2 GFPT1 GLG1 GNAI2 GNB1 GNB2 GNS GOT1 GPC1 GPI GPNMB GRN GSN GSTA5 GSTM3 GSTO1 GSTP1 H2AC4 H2BC11 H3C1 H4C1 HABP2 HADHB HAPLN3 HBA1 HBD HEXA HEXB HGF HK1 HNRNPA1 HNRNPA2B1 HNRNPK HNRNPU HP HPD HPX HSP90AA1 HSP90AB1 HSP90B1 HSPA1A HSPA4 HSPA5 HSPA8 HSPB1 HSPD1 HSPG2 HTRA1 IDH1 IDH2 IGF2R IGFBP3 IGFBP5 IGFBP7 IGLL5 IL1RAP INHBA IPO5 IQGAP1 ISLR ITGB1 ITIH1 ITIH2 ITIH3 ITIH4 KCTD3 KPNB1 LAMA4 LAMB1 LAMB2 LAMC1 LAMP1 LAMP2 LAP3 LCN2 LDHA LDHB LGALS1 LGALS3BP LGMN LMAN2 LMNA LOX LOXL2 LOXL4 LRP1 LTA4H LTBP2 LTF LUM MAMDC2 MAN1A1 MAN2A1 MAN2B1 MAT2A MDH1 MDH2 MFAP4 MFGE8 MMP2 MMP3 MRC2 MSN MUC16 MVP MXRA5 MYDGF MYH10 MYH9 MYL12B MYL6 NAGLU NCAM1 NEO1 NID1 NID2 NME1 NNMT NPEPPS NSF NUCB1 NUCLEOLIN OLFML3 OTUB1 P4HB PABPC1 PAM PAMR1 PAPPA PARK7 PCBP2 PCOLCE PCSK9 PDGFRL PDIA3 PDIA4 PDIA6 PEBP1 PFN1 PGAM1 PGD PGK1 PGM1 PGRMC2 PHB1 PKM PLBD2 PLD3 PLEC PLG PLIN3 PLOD1 PLS3 PLTP PLXDC2 PNO1 PNP PODN POSTN PPARD PPIA PPIB PPIC PRDX1 PRDX2 PRDX3 PRDX4 PRDX5 PRDX6 PRG4 PRKACA PRKCSH PROCR PROS1 PRSS2 PSAP PSMA1 PSMA4 PSMA7 PSMB1 PSMB3 PSMD1 PSMD14 PSMD2 PSME1 PTGDS PTGES2 PTPRG PTX3 PXDN PYGB PYGL PZP QSOX1 RAB10 RAB1A RAB7A RAC2 RACK1 RAN RAP1B RARRES2 RNASE4 RNH1 RPL14 RPL17 RPL19 RPL5 RPL6 RPL7 RPL8 RPLP0 RPN2 RPS16 RPS17 RPS20 RPS3 RPS3A RPS4X RPS9 RPSA RTN3 RTN4 S100A6 S100A8 SCPEP1 SDF4 SEC31A SEMA7A SEPTIN11 SEPTIN2 SEPTIN7 SERPINA10 SERPINA3 SERPINA7 SERPINB1 SERPINB2 SERPINB6 SERPINC1 SERPIND1 SERPINE1 SERPINE2 SERPINF1 SERPINF2 SERPING1 SERPINH1 SETSIP SGSH SLC25A6 SND1 SOD3 SPARC SPOCK1 SPON2 SPTAN1 SPTBN1 SRPX SVEP1 SYNCRIP TAGLN TALDO1 TF TFG TG TGFBI TGM3 THBS1 THBS2 TIMP1 TIMP2 TK2 TKT TLN1 TNC TNFAIP6 TNXB TPI1 TPM1 TPM3 TPM4 TPP1 TPT1 TRAP1 TTN TUBA1A TUBB TUBB2B TUBB4B TXN TXNL1 TXNRD1 UBA1 UBB UBE2N UBLCP1 UCHL1 UGDH UGP2 VASN VAT1 VCAN VCL VCP VIM VNN1 VNN2 VTN WARS1 WDR1 XRCC5 YWHAB YWHAE YWHAG YWHAQ YWHAZ
Column: 12015_2024_10748_MOESM1_ESM.xlsx-S9-Unnamed_2

Genes (373): A1BG A2M ABI3BP ACAN ACLY ACTA2 ACTB ACTN1 ACTN4 AEBP1 AFM AFP AGRN AHSG ALB ALCAM ALDH2 ALDH9A1 ALDOA AMBP AMY1A ANGPTL2 ANKRD42 ANPEP ANXA1 ANXA2 ANXA5 ANXA6 APMAP APOE APOM ARPC4 ASAH1 ATP5F1A ATP5F1B B2M B4GALT1 B4GAT1 BGN BICRA BMP1 C1QTNF5 C1R C1S C3 C4A C5 C7 C9 CALD1 CALR CALU CAP1 CAPZA2 CBX6 CCDC80 CCN2 CCN3 CD109 CD59 CD63 CFB CFD CFH CFL1 CHI3L1 CHN2 CLEC3B CLIC1 CLSTN1 CLU COL11A1 COL12A1 COL14A1 COL15A1 COL18A1 COL1A1 COL1A2 COL3A1 COL4A1 COL4A2 COL5A1 COL5A2 COL6A1 COL6A2 COL6A3 COMP COTL1 CP CPA1 CPA4 CPE CPQ CRLF1 CSF1 CST3 CSTB CTHRC1 CTSA CTSB CTSC CTSD CTSF CTSK CTSL CTSZ DCD DCN DNAH8 DNAJC3 DPP4 DPYSL2 DSP ECM1 EEF1A1 EEF1G EEF2 EFEMP1 EFEMP2 EFTUD2 EMILIN1 EMILIN2 ENO1 ERO1A EZR F2 F5 FBLN1 FBLN2 FBLN5 FBN1 FBN2 FGA FGG FKBP4 FLNA FLNB FLNC FMOD FN1 FSCN1 FSTL1 FTH1 FUCA1 GANAB GAPDH GAS6 GASK1B GC GDI2 GNB2 GNS GPC1 GPI GRN GSN GSTP1 H2AC4 H3C1 H4C1 HADH HBA1 HBD HEXA HEXB HGF HP HSP90AA1 HSP90AB1 HSP90B1 HSPA1A HSPA4 HSPA5 HSPA8 HSPG2 HTRA1 IGF2R IGFBP3 IGFBP5 IGFBP7 IGLL5 INHBA IQGAP1 ISLR IST1 ITGB1 ITIH1 ITIH2 ITIH3 ITIH4 JUP KLHL3 KNG1 KPRP KRT1 KRT10 KRT13 KRT14 KRT16 KRT17 KRT18 KRT19 KRT2 KRT3 KRT5 KRT6A KRT8 KRT9 LAMA4 LAMB1 LAMB2 LAMC1 LAMP1 LAMP2 LDHA LDHB LGALS1 LGALS3 LGALS3BP LGMN LMNA LOX LOXL2 LOXL4 LRG1 LRP1 LTBP1 LTBP2 LTF LUM LYZ MAMDC2 MAN1A1 MAN2A1 MAN2B1 MDH1 MDH2 MFAP4 MFGE8 MMP1 MMP2 MRC2 MSN MUC16 MYH9 NAGLU NAMPT NCAM1 NID1 NID2 NME1 NNMT NPEPPS NUCB1 NUCB2 OLFML3 P4HB PABPC1 PAM PAMR1 PAPPA PCOLCE PCSK9 PDGFRL PDIA3 PEBP1 PFN1 PGAM1 PGD PGK1 PKM PLBD2 PLG PLOD1 PLOD2 PLS3 PLTP PNO1 PODN POSTN PPARD PPIB PRDX1 PRDX2 PRDX3 PRDX4 PRG4 PROCR PROS1 PRSS2 PSAP PSMA2 PSMA6 PTGDS PTK7 PTX3 PXDN PZP QSOX1 RAB5A RACK1 RAN RAP1B RARRES2 RBP4 RNASE4 RPL10A RTN3 S100A6 S100A8 SACK1G SCPEP1 SDF4 SEMA7A SEPTIN11 SERPINA3 SERPINB6 SERPINC1 SERPINE1 SERPINE2 SERPINF1 SERPINF2 SERPING1 SERPINH1 SND1 SOD3 SPARC SPOCK1 SPTAN1 SPTBN1 SRPX SVEP1 TAGLN TAGLN2 TALDO1 TF TGFBI TGM3 THBS1 THBS2 TIMP1 TIMP2 TK2 TKT TLN1 TMEM106B TNFAIP6 TNXB TPI1 TPM3 TPM4 TPP1 TTN TUBA1A TXN TXNL1 TXNRD1 UBA1 UBB UCHL1 VASN VAT1 VCAN VCL VIM VNN1 VNN2 VTN YWHAB YWHAE YWHAG YWHAQ YWHAZ
Column: 12015_2024_10748_MOESM1_ESM.xlsx-S10-Unnamed_2

Paper: PMC11445368
